Source: Rummagene, which extracts columns of genes from supplementary tables. Genes are given as human symbols even where the study used another organism, and not in the table's order.

Genes (10): WNK1, CREB1, NFKBIA, TP53, PTK2, PTPN11, AKT1, RPS6, GSK3B, EGFR
Column: sdata20149.pdf-2-Common_name_Target

Genes (14): CCL5, IL6, CRP, CNTF, NGF, TNF, ICAM1, IL10, IL1A, SELL, EGF, IFNG, IL1B, VEGFB
Column: sdata20149.pdf-4-Target

Genes (23): RORC, PDGFRB, MAP2K6, PTPN11, MAP2K1, EGFR, PTK2, MAPK9, MAPK8, MAPK3, APP, MAP2K3, SRC, STAT3, RPS6KA1, ATF2, GSK3B, ERAL1, EPOR, WNK1, RPS6, LYN, NFKBIA
Column: sdata20149.pdf-5-AKT_1

Genes (33): CCL2, CRP, NGF, LCN2, TNF, RPS6, CCL5, VEGFB, IL10, IL1B, EGF, EGFR, CREB1, CCL3, ICAM1, IL6, WNK1, IFNG, RPS6KA1, MAPK9, PTK2, NFKBIA, IL1A, PTPN11, MAP2K1, AKT1, GSK3B, SELL, MAP2K6, CCL20, CNTF, TP53, MAPK3
Column: sdata20149-s2.pdf-0-PROTEIN_NAME
Caption: Supplementary Information

Paper: PMC4322580
